Paper: PMC9263723
Source: Rummagene, which extracts columns of genes from supplementary tables. Genes are given as human symbols even where the study used another organism, and not in the table's order.

Column: Table_1.docx-0-Supplementary_Table_1_The_clone_number_of_the_antibodies_used_1
Caption: them, tube 4 and tube 5 need to do cell membrane breaking treatment. See **Supplementary Table 1**  The clone number of the antibodies used  Click here for additional data file
Genes (12): CD7 CD8A CD5 TNFRSF8 CD2 NCAM1 KLRD1 B3GAT1 CD4 KIR2DS1 CD38 PTPRC
